Paper: PMC12525965
Gene lists read by software from the paper's tables and supplementary files (Rummagene). Names were converted to human gene symbols, whatever the organism studied; row order is not kept.

Column: nutrients-17-03099.nxml-Table_A1-Primer
Genes (7): FFAR2, FFAR3, GAPDH, IL10, IL6, MUC2, TJP1
